Paper: PMC9069938
Gene lists read by software from the paper's tables and supplementary files (Rummagene). Names were converted to human gene symbols, whatever the organism studied; row order is not kept.

Column: RA-009-C9RA05342E.nxml--Supporting_electrode
Caption: affinity for H+ atoms within acidic media,29 represented by a binding energy of 0.06 eV.30**Table 1**  Comparison of current literature using WS2 and related catalytic materials towards the HERaNPGGCSWCFCFPSPE
Genes (5): CFP CFTR GC OPA1 SLC4A1
